Paper: PMC10964257
Gene lists read by software from the paper's tables and supplementary files (Rummagene). Names were converted to human gene symbols, whatever the organism studied; row order is not kept.

Column: mmc1.pdf-0-Unnamed_0
Genes (16): KRT1, KRT10, KRT14, KRT15, KRT16, KRT17, KRT18, KRT19, KRT20, KRT23, KRT3, KRT4, KRT5, KRT7, KRT9, SLC10A4
